Paper: PMC9073480
Source: Rummagene, which extracts columns of genes from supplementary tables. Genes are given as human symbols even where the study used another organism, and not in the table's order.

Column: 12859_2022_4695_MOESM3_ESM.xlsx-ceRNA_network_thca-ceRNA1
Caption: of them experimentally validated. PPC method predicted a total of 702,029 sponge interactions, with 26,80**3**  Additional file 3: ceRNA interaction network obtained by running SPINNAKER on thyroid carcinoma dataset
Genes (270): ABCD2, ABHD10, ACACB, ACTN1, ADAM19, ADAMTS14, AGBL4, AIDA, AIFM1, ANK1, ANKRD46, ANXA2, ARF6, ARHGAP24, ARID5B, ARL4C, ARRB2, ATP6V1B2, BCAT1, BCL2, BCL3, BDH1, BIRC3, BMAL2, BRWD1, BTG1, BTLA, BTN3A2, C20orf203, C2CD4A, C3orf18, CACNG4, CAMK4, CANX, CARD11, CCL20, CCL22, CCM2, CCR7, CD180, CD69, CD80, CDC25B, CDC42EP3, CDH11, CDK5R1, CDON, CELF2, CELSR3, CIITA, CLYBL, CNIH4, COL25A1, COLEC10, COX15, CRTAM, CRY2, CSAD, CSF1R, CSF2RB, CSTF3, CTLA4, CXCR5, CYB561, CYTIP, DCLK1, DCUN1D4, DIO2, DIRAS1, DIRAS2, DNAL1, DNPEP, DPP6, DTX3L, DUSP19, E2F2, EBI3, ELMO1, EML1, EPOR, FADS3, FAM107B, FAM167A, FBXL17, FGL2, FN1, FRMD5, FRMD6, FST, FZD8, GABRB3, GATM, GBP1, GBP2, GCH1, GFI1, GNAI2, GPAM, GPR161, GRAP2, GSTM3, HLF, HNMT, HSP90B1, ID4, IFNAR2, IGDCC3, IKZF1, IKZF4, IL18BP, INHBA, INPP5A, INTS3, IRF9, IRS1, ITGA4, ITK, JARID2, JAZF1, KCNQ1, KCTD12, KIAA1755, KIT, KLF15, KLHL6, LBR, LIFR, LIMD2, LIPT2, LTB, MAGI2, MAP4K4, MAP7D1, MAPK10, MAPK8IP3, MATN2, MBD6, MDM4, ME1, MICAL1, MLEC, MLLT3, MOCS2, MPEG1, MPPED2, MUC21, MYBL1, MYO9B, NAA40, NBL1, NDRG2, NECAP2, NFIA, NFKBID, NRIP1, NYNRIN, OLR1, PAN3, PARP12, PAX8, PCGF3, PDCD4, PDE3B, PDE8A, PDLIM2, PDZD4, PDZK1IP1, PERP, PHC1, PI4K2A, PIK3CD, PIK3R6, PIM2, PKIA, PKNOX2, PMAIP1, PODNL1, POGZ, POLI, POU2F2, PPP1R13B, PRDM8, PRPS1, PSPH, PTBP2, PTPN4, PXMP4, RAB11FIP1, RAB35, RAP2B, RAPGEFL1, RASGRP1, RASSF2, RASSF5, RBM20, RBM25, RELT, ROBO1, RSAD2, RSPO3, RTN1, RUFY3, S100A10, SCN9A, SEL1L3, SEMA7A, SFXN2, SGIP1, SH3BP1, SHANK2, SLAMF8, SLC20A1, SLC25A34, SLC39A11, SLC39A13, SLC43A1, SLC4A4, SLFN12L, SNX10, SOX4, SPATA2, SPI1, SPRY4, SPTBN4, STAC, STAT1, STAT5A, STK17B, STK38, STOML1, STXBP5L, STYK1, SUN2, SYNGR3, SYT1, SYT2, TAGAP, TCF3, TCF7L1, TEX261, TFPI2, TG, THAP9, TIGIT, TIMP2, TMEM135, TMEM164, TMEM220, TMSB10, TMT1A, TNFAIP3, TNFRSF8, TNRC6A, TRAF1, TROAP, TSC1, TSPAN33, TTC39C, TWIST1, UBE2O, UNKL, VASH2, VCAN, WASF3, WDFY4, WIPF1, WNT4, YWHAH, ZNF711, ZNF831

Column: 12859_2022_4695_MOESM4_ESM.xlsx-ceRNA_network_pval-ceRNA1
Caption: dataset with an increased number of patients as in the original paper (Additional file **4**)  Additional file 4: ceRNA interaction network obtained by running SPINNAKER on breast cancer dataset
Genes (305): ABAT, ABCA1, ABCC9, ABI2, ACO1, ACVRL1, ADIPOR2, ADRB1, AFF3, ANK3, ANKRD13A, ANO6, ARHGAP19, ARHGAP24, ARRDC3, ASPNAT, ATP1B1, AUTS2, B3GNT2, BAMBI, BCAP29, BCL11B, BEND3, BIN1, C10orf95, C17orf100, C20orf203, C4orf36, CACNA1C, CADM1, CASK, CASKIN1, CASZ1, CBX4, CCDC6, CCDC85C, CCNJL, CDC14A, CDH20, CDH5, CDK2, CELF2, CEP15, CFL2, CGNL1, CHKA, CHST9, CHSY1, CNKSR3, CNNM1, CNTFR, CNTN1, CTBP2, CTNND2, CXADR, DCAF7, DCDC2, DGKA, DIRAS2, DLG3, DNMT3B, DRD2, DSC1, DSC2, EFNA1, EIF4E3, EIF4EBP2, EMILIN3, EMX2, ENPP5, EPS8, ERBB3, ERBB4, ESRP1, ESRRG, ETV1, ETV5, EZR, FAM81A, FARP1, FBXL16, FBXL19, FEZ2, FNBP1L, FOXA1, FOXN2, FOXN3, FRMD6, FSTL1, FSTL4, FYN, FZD3, FZD4, FZD5, GAL3ST1, GALNT13, GALNT3, GATA3, GCNT2, GJC1, GLI3, GLRX, GNAI1, GNG7, GOLM1, GPC2, GPC6, GPD1, GPM6B, GPR12, GPR27, GPR75, GRAMD1C, GRHL2, GRIP1, HAUS5, HNRNPD, HNRNPF, HNRNPH1, HOOK1, IAH1, IFFO2, IGF1R, IGSF3, IKBKB, IL17RD, INPP5K, ITGA10, ITPR1, JAKMIP3, KANK2, KATNAL1, KBTBD6, KCNB1, KDM2B, KIAA0408, KIF17, KIF26B, KIF3A, KRT80, LBH, LGALS1, LPAR3, LRRC1, LYPD6, MAGED4, MAGED4B, MANEAL, MAP3K1, MAP3K9, MAP4K4, MARK1, MATCAP2, MBNL1, MBOAT2, MGAT4A, MLLT3, MN1, MORN4, MSH6, MYB, MYLK, MYO5B, NCKAP5, NDN, NEK10, NEO1, NFASC, NGEF, NIPAL3, NPAS3, NPNT, NR6A1, NRG1, NRP1, NUP35, OCLN, PAK3, PAK6, PALM, PAQR5, PARD6B, PDCD4, PGRMC2, PHF12, PHF21B, PHYHIPL, PKP1, PLEKHA6, PLEKHA7, PLEKHB1, PLK2, PLXNA2, POGK, PPM1H, PPP2R2B, PRMT6, PRPF38A, PRRG4, PTBP1, PTCHD1, PTDSS1, PTK7, PTPRT, QKI, QTMAN, RAB38, RAB7A, RALGPS1, RALGPS2, RAPGEFL1, RARB, RBBP8, RBM47, RCC2, RGL2, RHOBTB1, RHPN2, RIMS3, RNF157, RNF207, RNF44, RPS3, RUNX1, RUNX2, SAR1A, SCD5, SCN2A, SCN8A, SCYL3, SDC2, SDK2, SEC11A, SEC23A, SEC23B, SH3KBP1, SHROOM2, SHROOM3, SIK2, SIPA1L1, SLC16A13, SLC1A2, SLC2A12, SLC4A7, SNX21, SORBS2, SORT1, SP6, SPATS2, SPOCK1, SS18, ST3GAL3, ST6GALNAC5, STRBP, STX7, STXBP1, STXBP6, SVIP, TBC1D22B, TBX3, TET3, TFAP2A, TFAP2C, TGFA, THPO, TIGD2, TIMP3, TLN2, TMEM130, TMEM144, TMEM170B, TMEM216, TMEM229B, TMEM71, TNIK, TP53, TP73, TRIM2, TRPS1, TTC19, TYRO3, UBE2Z, UMPS, UNK, USP31, VSNL1, VTI1B, WNK2, WNK3, WRNIP1, WSCD1, WWC1, XPO5, YPEL2, YTHDF2, YWHAG, ZBTB12, ZBTB47, ZBTB5, ZBTB7C, ZEB1, ZNF365, ZNF652, ZNF711, ZSWIM4

Column: 12859_2022_4695_MOESM4_ESM.xlsx-PVT1_sub-network-ceRNA1
Caption: dataset with an increased number of patients as in the original paper (Additional file **4**)  Additional file 4: ceRNA interaction network obtained by running SPINNAKER on breast cancer dataset
Genes (163): ABI2, ANK3, ARHGAP19, ARRDC3, ATP1B1, AUTS2, B3GNT2, BAMBI, BCL11B, BEND3, C10orf95, C17orf100, C4orf36, CACNA1C, CASK, CASKIN1, CASZ1, CBX4, CCDC6, CCDC85C, CCNJL, CDC14A, CDK2, CEP15, CHKA, CHST9, CHSY1, CNKSR3, CNNM1, CTBP2, CTNND2, CXADR, DCAF7, DCDC2, DGKA, DIRAS2, DLG3, DNMT3B, DRD2, DSC1, DSC2, EFNA1, ENPP5, ESRP1, ESRRG, ETV5, FAM81A, FARP1, FBXL16, FBXL19, FOXA1, FRMD6, GAL3ST1, GATA3, GCNT2, GNG7, GOLM1, GPC2, GPM6B, GPR12, GPR27, GPR75, GRAMD1C, GRHL2, GRIP1, HNRNPD, HNRNPF, HOOK1, IFFO2, IGF1R, IGSF3, IKBKB, ITGA10, KDM2B, KIF26B, KIF3A, KRT80, LBH, LPAR3, LRRC1, LYPD6, MAGED4, MAGED4B, MAP3K1, MAP3K9, MATCAP2, MORN4, MSH6, MYB, MYLK, NCKAP5, NEO1, NFASC, NGEF, NIPAL3, NPAS3, NPNT, NRG1, NUP35, OCLN, PAK6, PAQR5, PARD6B, PDCD4, PHF12, PHF21B, PKP1, PLEKHA6, PLEKHB1, PLK2, POGK, PPP2R2B, PRMT6, PRPF38A, PRRG4, PTBP1, PTCHD1, PTDSS1, RAB38, RALGPS1, RALGPS2, RARB, RBBP8, RBM47, RHPN2, RIMS3, RNF207, RNF44, RUNX1, RUNX2, SCD5, SCN2A, SCN8A, SDK2, SHROOM2, SIPA1L1, SLC1A2, SLC2A12, SLC4A7, SORBS2, SPATS2, ST6GALNAC5, STRBP, SVIP, TBC1D22B, TET3, TFAP2A, TFAP2C, TIGD2, TMEM130, TMEM229B, TP73, TRIM2, UBE2Z, WWC1, XPO5, YTHDF2, ZBTB12, ZBTB5, ZBTB7C, ZNF365, ZNF711, ZSWIM4
